Paper: PMC6884856
Source: Rummagene, which extracts columns of genes from supplementary tables. Genes are given as human symbols even where the study used another organism, and not in the table's order.

Column: 13073_2019_683_MOESM2_ESM.xlsx-Table_S12_RASopathy_A-Gene; 13073_2019_683_MOESM2_ESM.xlsx-Table_S13_RASopathy_B-Gene
Caption: reviewed literature studying the effect of missense variants [19] and identified 14 variants with **2**  Additional file 2: Specific instance of assay literature curation results. Table S1. Summary of CDH1 variant-level curation. Table S2. Summary of CDH1 specific instance-level curation. Table S3. Comparison of CDH1 functional assay findings to variant evidence in ClinVar. Table S4. Summary of Hearing Loss variant-level curation. Table S5. Summary of Hearing Loss specific instance-level curation. Table S6. Summary of Inherited Cardiomyopathy (MYH7) variant-level curation. Table S7. Summary of Inherited Cardiomyopathy (MYH7) specific instance-level curation. Table S8. Summary of PAH variant-level curation. Table S9. Summary of PAH specific instance-level curation. Table S10. Summary of PTEN variant-level curation. Table S11. Summary of PTEN specific instance-level curation. Table S12. Summary of RASopathy variant-level curation. Table S13. Summary of RASopathy specific instance-level curation
Genes (7): BRAF, HRAS, KRAS, PTPN11, RAF1, SHOC2, SOS1
